Paper: PMC3905921
Gene lists read by software from the paper's tables and supplementary files (Rummagene). Names were converted to human gene symbols, whatever the organism studied; row order is not kept.

Column: 2040-2392-5-4.nxml--Unnamed_0
Caption: We found 13 proteins with significant sex-diagnosis interactions, 12 of which (ARMC3, PTPA, TLE1, CLC**4**)  Summary of significant sex-diagnosis interactions of serum molecules measured by LC-MS E profilingCodeRGPD4ARMC3PTPATLE1CLC4KGLCEAPOC2ZC3HEFETUBRN149TRIPBAPOEMRRP1
Genes (8): APOC2, APOE, ARMC3, FETUB, GLCE, PTPA, RGPD4, TLE1
